Source: Rummagene, which extracts columns of genes from supplementary tables. Genes are given as human symbols even where the study used another organism, and not in the table's order.

Genes (6): MSH5, PRB3, CLIC1, C6orf47, GPANK1, BAG6
Column: 41598_2024_Article_82929.nxml-Tabl_e_1-Haulname; 41598_2024_82929_MOESM1_ESM.docx-0-Haulname

Paper: PMC11704197
